Source: Rummagene, which extracts columns of genes from supplementary tables. Genes are given as human symbols even where the study used another organism, and not in the table's order.

Genes (25): CDC20, CEP55, CXCL8, CXXC5, EGFR, ERBB3, ERBB4, EXO1, FGFR4, FOXA1, FOXC1, GPR160, KIF2C, KRT14, KRT5, MAPT, MDM2, MELK, MIA, MKI67, MLPH, MMP11, MYBL2, PGR, TMEM45B
Column: 41598_2024_67126_MOESM1_ESM.pdf-13-Unnamed_0

Paper: PMC11239654
